Paper: PMC11242498
Source: Rummagene, which extracts columns of genes from supplementary tables. Genes are given as human symbols even where the study used another organism, and not in the table's order.

Column: jcm-13-03895.nxml-Table_2-Cytokines; jcm-13-03895.nxml-Table_3-Cytokines; jcm-13-03895.nxml-Table_4-Cytokines
Genes (14): IL31, IL11, IL20, IL33, IL10, IL17A, IL21, IL6, VEGFA, IL4, IL17F, IL25, IL22, ICAM1
